Paper: PMC13415529 (part 2 of 2)
Gene lists read by software from the paper's tables and supplementary files (Rummagene). Names were converted to human gene symbols, whatever the organism studied; row order is not kept.

Column: 41467_2026_73882_MOESM4_ESM.xlsx-Raw_data-Gene_names
Genes (1353): AAK1, AARS1, AASDHPPT, AATF, ABCE1, ABCF1, ABI1, ABI2, ACACA, ACACB, ACIN1, ACLY, ACO1, ACP1, ACTG1, ACTL6A, ACTN1, ACTN4, ACTR1A, ACTR2, ACTR3, ADAR, ADD1, ADNP, ADSL, AFDN, AFF4, AFG2A, AFTPH, AGFG1, AHCTF1, AHCY, AHNAK, AHNAK2, AHSA1, AIMP2, AIP, AKAP12, AKAP13, AKAP8, AKAP8L, AKAP9, ALCAM, ALDOA, ALDOC, ALMS1, ALYREF, AMPD2, ANKHD1, ANKRD17, ANLN, ANP32A, ANP32B, ANP32E, ANXA1, ANXA11, ANXA4, ANXA5, ANXA6, ANXA7, AP1G1, AP2B1, APEH, APEX1, API5, AQR, ARF4, ARFGAP1, ARG1, ARHGAP29, ARHGAP5, ARHGDIA, ARHGEF2, ARHGEF40, ARID1A, ARID1B, ARID2, ARID4B, ARK2N, ARVCF, ASAP1, ASCC3, ASNS, ASPSCR1, ATAD2, ATG3, ATG4B, ATIC, ATN1, ATP5F1A, ATP5F1B, ATP6V1A, ATXN2, ATXN2L, AZGP1, BAG2, BAG3, BAG4, BAG5, BAIAP2L1, BAX, BAZ1B, BAZ2A, BBX, BCAR1, BCAS2, BCCIP, BCL9, BCL9L, BCLAF1, BEND3, BICD2, BID, BIRC6, BLMH, BOD1L1, BOP1, BPTF, BRAT1, BRD10, BRD2, BRD4, BRD8, BUB3, BUD13, BZW1, C5orf22, C9orf78, CACUL1, CACYBP, CAD, CALD1, CALML5, CALR, CALU, CAMK1, CAND1, CANX, CAP1, CAP2, CAPN1, CAPN2, CAPNS1, CAPRIN1, CAPZA1, CAPZB, CARS1, CASK, CASP14, CASP3, CAST, CAT, CAV1, CAVIN1, CBX3, CCAR1, CCAR2, CCDC186, CCDC6, CCDC86, CCDC88A, CCNK, CCNT1, CCT2, CCT3, CCT4, CCT5, CCT6A, CCT7, CCT8, CD2AP, CD2BP2, CD44, CDC37, CDC5L, CDCA2, CDK12, CDK5RAP2, CDK6, CDKN2AIP, CDSN, CDV3, CELF1, CENPB, CENPF, CEP131, CEP170, CEP85, CFL1, CHAMP1, CHD1, CHD4, CHD6, CHD8, CHERP, CIAPIN1, CIC, CIP2A, CKAP4, CKAP5, CKB, CLASP1, CLASP2, CLIC1, CLIC4, CLINT1, CLIP1, CLIP2, CLSPN, CLTA, CLTC, CLUH, CNN2, CNN3, CNOT1, CNOT12, COL1A1, COL1A2, COL6A1, COPB1, COPS3, CPNE1, CPNE3, CPOX, CPPED1, CPSF1, CPSF3, CPSF6, CPSF7, CREB1, CREBBP, CRKL, CRYBG3, CSDE1, CSE1L, CSRP1, CSTA, CSTF1, CSTF3, CTBP1, CTBP2, CTCF, CTDP1, CTDSPL2, CTNNA1, CTNNB1, CTNNBL1, CTNND1, CTPS1, CTSD, CTTN, CTTNBP2NL, CUL2, CUL3, CUL4A, CUL4B, CUX1, CWC22, CWC27, CWF19L1, CYFIP1, CYFIP2, CYP51A1, DAXX, DBN1, DBNL, DCAF1, DCD, DCTN2, DCTN4, DDB1, DDB2, DDOST, DDX1, DDX17, DDX18, DDX21, DDX27, DDX39A, DDX39B, DDX42, DDX46, DDX5, DEK, DENR, DFFA, DGCR8, DHX15, DHX16, DHX38, DHX9, DIAPH1, DIDO1, DIS3, DLG1, DLGAP5, DNAJA1, DNAJC7, DNAJC8, DNAJC9, DNM1L, DNMBP, DNMT1, DNTTIP2, DOCK7, DPF2, DPP3, DPYSL2, DPYSL3, DSC1, DSG1, DSG2, DSP, DST, DSTN, DUT, DYNC1H1, DYNC1LI1, EBNA1BP2, ECE1, EDC4, EEA1, EEF1A2, EEF1B2, EEF1D, EEF1G, EEF2, EFHD2, EFTUD2, EGR1, EHD4, EIF2AK2, EIF2S1, EIF3A, EIF3B, EIF3E, EIF3F, EIF3G, EIF3J, EIF3L, EIF4A1, EIF4A2, EIF4A3, EIF4B, EIF4ENIF1, EIF4G1, EIF4G2, EIF4H, EIF5, EIF5A, EIF5B, EIF6, ELAVL1, ELOA, ELP1, EMD, ENO1, EP300, EPB41L2, EPB41L3, EPHA2, EPRS1, EPS15, EPS8L2, ERC1, ERCC6L, ERO1A, ERP29, ERP44, ESF1, ESYT1, ETF1, EWSR1, EXOSC10, EYA3, EZR, FADS2, FAF1, FAM114A1, FAM120A, FAM50A, FANCI, FASN, FBXO22, FDPS, FEN1, FHL1, FHL2, FIP1L1, FKBP10, FKBP15, FKBP4, FLII, FLNA, FLNB, FLNC, FN1, FNBP4, FOSL1, FOSL2, FOXK1, FRYL, FSCN1, FTO, FUBP1, FUBP3, FUS, FXR1, G3BP1, G3BP2, G6PD, GABPA, GALE, GANAB, GAPDH, GAPVD1, GART, GATAD2A, GATAD2B, GBE1, GBF1, GCC2, GCLC, GCN1, GDI2, GEMIN5, GFPT1, GIGYF1, GIGYF2, GIPC1, GLO1, GLRX3, GMPS, GNAI2, GOLGA2, GOLGA3, GOLGA4, GOLGB1, GOT2, GPATCH1, GPATCH4, GPD2, GPHN, GPKOW, GRIPAP1, GSDMA, GSDME, GSR, GSTO1, GSTP1, GTF2E1, GTF2F1, GTF2F2, GTF2H1, GTF2I, GTF3C1, GTF3C4, H1-0, H4C1, HAL, HARS1, HAT1, HAUS6, HCFC1, HDAC1, HDGF, HDLBP, HEATR1, HECTD1, HERC4, HEXIM1, HGS, HIP1R, HIRIP3, HK1, HMG20A, HMGB2, HMGCS1, HMOX2, HNRNPA0, HNRNPA2B1, HNRNPA3, HNRNPAB, HNRNPD, HNRNPDL, HNRNPF, HNRNPH1, HNRNPH2, HNRNPH3, HNRNPK, HNRNPL, HNRNPM, HNRNPR, HNRNPU, HNRNPUL1, HSF1, HSP90AA1, HSP90AB1, HSP90B1, HSPA1A, HSPA4, HSPA5, HSPA8, HSPA9, HSPB1, HSPD1, HSPH1, HTATSF1, HTT, HUWE1, HYOU1, IARS1, ICE1, IDH1, IGBP1, IGF2BP2, IGF2BP3, IGF2R, IK, IKBIP, IKBKG, IL18, ILF2, ILF3, IMPDH1, IMPDH2, INCENP, INF2, INTS1, IPO4, IPO5, IPO7, IPO9, IQGAP1, IREB2, IRF2BP1, IRF2BP2, IRF2BPL, IRGQ, IST1, ISY1, ITGA2, ITGA3, ITGB1, ITPRID2, IWS1, JMJD1C, JUN, JUNB, JUND, JUP, KDM1A, KDM3B, KHDC4, KHDRBS1, KHDRBS3, KHSRP, KIAA1217, KIAA1671, KIF11, KIF13B, KIF23, KIF2A, KIF2C, KIF4A, KIF5B, KLC1, KLC2, KLC4, KNL1, KPLCE, KPNA3, KPNA4, KPNB1, KRI1, KRT18, KRT19, KRT2, KTN1, LAMB1, LAMC1, LAMP1, LANCL1, LANCL2, LARP1, LARP4, LARS1, LAS1L, LASP1, LDHA, LDHB, LEO1, LGALS1, LGALS3, LGALS7, LIG1, LIG3, LIMCH1, LIMS1, LLGL1, LMNA, LMNB1, LMNB2, LMO7, LNPEP, LPP, LRP1, LRPPRC, LRRC59, LRRFIP1, LRRFIP2, LTA4H, LTF, LTN1, LUC7L2, LUC7L3, LUZP1, LYAR, LYZ, MACF1, MAD1L1, MAGEA4, MAGEB2, MAGEC1, MAGED2, MAP1A, MAP1B, MAP3K4, MAP4, MAP7D1, MAPK1, MAPRE1, MASTL, MAT2A, MATR3, MAVS, MCCC1, MCM2, MCM3, MCM4, MCM5, MCM6, MCM7, MCMBP, MDC1, MDH2, MDN1, MED1, MED13, MED15, MEF2D, METAP1, METTL3, MFAP1, MGA, MIA3, MIDEAS, MIER1, MKI67, MLH1, MOV10, MPHOSPH10, MPRIP, MRE11, MSH2, MSH6, MSN, MTA2, MTCH2, MTCL1, MTHFD1, MTREX, MYG1, MYH10, MYH14, MYH9, MYO1C, MYO9B, NAA15, NAA30, NAGK, NAMPT, NAP1L1, NAP1L4, NAPG, NASP, NCAPD2, NCAPG, NCAPH, NCBP1, NCBP3, NCCRP1, NCOA1, NCOA3, NCOA5, NCOR1, NCOR2, NCSTN, NDC80, NDRG1, NECTIN2, NELFA, NELFE, NES, NEXN, NF1, NFAT5, NFIC, NFKB2, NFYA, NFYC, NIBAN2, NIPBL, NMT1, NNMT, NOL8, NOLC1, NONO, NOP58, NPEPPS, NPLOC4, NPM1, NR3C1, NRDC, NRF1, NSD3, NSFL1C, NSUN2, NT5DC1, NUCLEOLIN, NUDC, NUDCD1, NUDT21, NUDT5, NUF2, NUFIP2, NUMA1, NUP153, NUP155, NUP205, NUP214, NUP43, NUP50, NUP62, NUP85, NUP98, NXF1, OCIAD2, OGFR, OGT, OLA1, OTUB1, OTUD5, P4HA1, P4HB, PABPC1, PABPC4, PABPN1, PACSIN2, PAF1, PAICS, PAIP1, PAK1, PALLD, PALM2AKAP2, PAPSS1, PARD3, PARN, PARP1, PAXBP1, PBK, PBRM1, PC, PCBP1, PCBP2, PCCA, PCF11, PCM1, PCMT1, PCNA, PDCD11, PDCD6IP, PDE4DIP, PDIA3, PDIA4, PDIA6, PDLIM4, PDLIM7, PDS5A, PDS5B, PEAK1, PEBP1, PEF1, PELP1, PEPD, PES1, PFAS, PFKP, PFN1, PGD, PGK1, PHACTR4, PHAX, PHF3, PHGDH, PIGR, PIK3C2A, PIP, PITPNB, PKM, PLCB3, PLCG1, PLEC, PLEKHO2, PLIN3, PLOD2, PLOD3, PLPBP, PLRG1, PLS3, PML, POGZ, POLA1, POLD1, POLE, POLR1A, POLR1C, POLR1E, POLR2A, POLR2B, POP1, PPA1, PPFIBP1, PPIA, PPIB, PPID, PPIE, PPIL4, PPM1G, PPP1CB, PPP1R10, PPP1R11, PPP1R12A, PPP1R18, PPP1R7, PPP1R9A, PPP1R9B, PPP2R1A, PPP2R5E, PPP4C, PPP4R1, PPP4R2, PPP4R3A, PPP5C, PPP6R2, PPP6R3, PQBP1, PRCC, PRDX1, PRDX2, PRDX4, PRDX6, PREP, PRIM2, PRKAA1, PRKCSH, PRKDC, PRMT1, PRMT5, PRPF19, PRPF31, PRPF4, PRPF40A, PRPF6, PRPF8, PRR12, PRRC2A, PRRC2B, PRRC2C, PSMB5, PSMC2, PSMC3, PSMC6, PSMD1, PSMD11, PSMD12, PSMD13, PSMD2, PSMD4, PSMD5, PSMD6, PSMD9, PSME1, PSME2, PSME3, PSME3IP1, PSME4, PSMF1, PSPC1, PTBP1, PTGR2, PTGS2, PTPA, PTPN1, PTPN11, PTPN12, PTPN2, PTPN23, PUF60, PUM1, PUS1, PUS7, PXN, PYGB, QKI, QRICH1, QSER1, R3HDM1, RAB5C, RAB7A, RABEP1, RACK1, RAD23B, RAD50, RAI14, RALY, RAMAC, RAN, RANBP1, RANBP2, RANBP9, RANGAP1, RARS1, RB1, RBBP4, RBBP6, RBBP7, RBM10, RBM12, RBM12B, RBM14, RBM15, RBM17, RBM19, RBM25, RBM26, RBM27, RBM39, RBM4, RBM5, RBM6, RBM8A, RCC2, RCN1, RCOR1, RECQL, RECQL4, RELA, REXO2, RFC1, RFC2, RFC3, RFC4, RFX1, RIF1, RIPK1, RNF20, RNF213, RNF214, RNF25, RNF40, RNH1, RNMT, ROCK1, ROCK2, RPA1, RPA2, RPAP1, RPAP3, RPL4, RPN1, RPRD1B, RPRD2, RPS12, RPS3, RPS3A, RPS4X, RPSA, RRBP1, RRM1, RRM2, RRM2B, RRP12, RRP9, RSBN1, RSF1, RTCB, RTF1, RTF2, RTN3, RTN4, RTRAF, RUVBL1, RUVBL2, S100A8, S100A9, SAE1, SAFB, SAFB2, SAMD4A, SAMD4B, SAP130, SAP30BP, SART1, SART3, SBSN, SCAF11, SCAMP3, SCN11A, SCRIB, SCRN1, SEC16A, SEC24A, SEC24B, SEC24C, SEC24D, SEC31A, SEPHS1, SERBP1, SERPINB12, SERPINB3, SERPINB8, SERPINH1, SETD1A, SETD2, SF1, SF3A1, SF3A3, SF3B1, SF3B2, SF3B3, SF3B4, SFN, SFPQ, SFSWAP, SH3GL1, SHMT2, SHROOM1, SIN3A, SIRT1, SIX4, SKP1, SLAIN2, SLC1A5, SLC30A1, SLC39A14, SLC3A2, SLC4A1AP, SLK, SLTM, SMARCA2, SMARCA4, SMARCA5, SMARCAD1, SMARCC1, SMARCC2, SMARCE1, SMC1A, SMC2, SMC3, SMC4, SMCHD1, SMG1, SMNDC1, SMS, SMTN, SMYD5, SNAP23, SNAP29, SND1, SNRNP200, SNRNP70, SNRPA, SNRPB2, SNRPE, SNW1, SNX1, SNX2, SON, SP100, SPAG5, SPAG9, SPART, SPATS2, SPATS2L, SPDL1, SPEN, SPR, SPTAN1, SPTBN1, SPTY2D1, SRI, SRP68, SRPRA, SRRM2, SRRT, SRSF1, SRSF2, SRSF3, SRSF6, SRSF7, SRSF9, SSB, SSRP1, STAM, STAM2, STAT1, STAT3, STAU1, STIP1, STK10, STRAP, STRN, SUGP1, SUGP2, SUGT1, SUMO1, SUMO2, SUPT16H, SUPT5H, SUPT6H, SVIL, SWAP70, SYF2, SYMPK, SYNCRIP, SYNE1, SYNE2, SYNPO, SYNRG, TACC1, TAF1, TAF15, TAF4, TAF6, TAGLN, TAGLN2, TARDBP, TARS1, TASOR, TASOR2, TBC1D4, TBCB, TBCD, TCEA1, TCERG1, TCF12, TCF20, TCOF1, TCP1, TEX10, TFG, TFIP11, TFRC, TGM1, TGM2, TGM3, THADA, THOC1, THOP1, THRAP3, THUMPD3, TIA1, TIAL1, TIPRL, TJAP1, TJP1, TJP2, TKT, TLK2, TLN1, TLN2, TMEM263, TMOD3, TMPO, TMX3, TNPO1, TNRC6B, TNS1, TOM1, TOP1, TOP2A, TOP2B, TOR1AIP1, TOX4, TP53BP1, TPI1, TPM4, TPR, TPT1, TPX2, TRA2A, TRA2B, TRAFD1, TRIM24, TRIM25, TRIM28, TRIM33, TRIO, TRIP11, TRIP12, TRIP13, TRIP6, TRRAP, TSG101, TSLIG3A, TSLIG3B, TSN, TSPYL5, TTC1, TUBAL3, TUBB, TUBB3, TUBB6, TUFM, TWF1, TWF2, TXLNA, TXN, TXNDC5, TYMS, U2AF1, U2AF2, U2SURP, UAP1, UBA1, UBA3, UBA6, UBAP2, UBAP2L, UBE2L3, UBE2O, UBE3A, UBE4B, UBFD1, UBQLN1, UBQLN2, UBQLN4, UBR4, UBR5, UBTF, UBXN1, UCHL3, UFC1, UFD1, UGDH, UGGT1, UGP2, UHRF1, UIMC1, UNC45A, UPF1, URB1, URI1, USO1, USP10, USP11, USP14, USP15, USP19, USP24, USP28, USP32, USP34, USP4, USP47, USP48, USP5, USP7, USP9X, UTP14A, UTP20, UTP3, UTRN, VAPA, VAPB, VARS1, VCL, VCP, VDAC1, VDAC2, VDAC3, VIM, VIRMA, VPS13C, VPS35, VTA1, WAPL, WASF1, WASF2, WBP11, WBP2, WDR1, WDR36, WDR43, WDR77, WNK1, WRNIP1, WTAP, XPO1, XPO5, XRCC5, XRCC6, XRN2, YAP1, YARS1, YBX1, YBX3, YLPM1, YWHAB, YWHAE, YWHAG, YWHAH, YWHAQ, YWHAZ, ZC3H13, ZC3H14, ZC3H15, ZC3H18, ZC3H4, ZC3HAV1, ZCCHC8, ZEB1, ZFR, ZG16B, ZHX2, ZMIZ1, ZMYM4, ZMYND8, ZNF148, ZNF185, ZNF207, ZNF217, ZNF281, ZNF318, ZNF326, ZNF609, ZNF638, ZNF687, ZPR1, ZW10, ZYX, ZZZ3

Column: 41467_2026_73882_MOESM4_ESM.xlsx-Selected_candidates-Gene_name
Genes (606): AARS1, AATF, ACIN1, ACLY, ACTA1, ACTN1, ACTN4, ADAR, ADD1, AFDN, AFTPH, AHCY, AHNAK, AHNAK2, AKAP12, AKAP8, AKAP8L, ALDOA, ALYREF, AMPD2, ANP32A, ANP32B, ANXA1, ANXA11, ANXA2, ANXA5, ANXA6, ANXA7, APEH, API5, ARID1A, ARID1B, ATG3, ATN1, ATP1A1, ATP6V1A, ATXN2L, BAG3, BAG6, BCCIP, BCL9L, BCLAF1, BOD1L1, BPTF, BRD4, BUB3, CACYBP, CAD, CALD1, CAND1, CANX, CAP1, CAPNS1, CAPRIN1, CAPZA1, CAST, CAVIN1, CCAR1, CCAR2, CCDC6, CCDC86, CCT2, CCT5, CCT6A, CCT8, CD2AP, CD44, CDC37, CDC5L, CDK12, CDV3, CENPF, CEP170, CFL1, CHAMP1, CHD4, CHERP, CIC, CKAP4, CKAP5, CLIC1, CLIP1, CLTC, CNN2, CNN3, CNOT12, COPS3, CPNE3, CPSF1, CPSF6, CPSF7, CREB1, CREBBP, CRKL, CRYBG3, CSDE1, CSE1L, CSTF2, CTNNA1, CTNNBL1, CTNND1, CTTN, CTTNBP2NL, CUL2, CUX1, DAXX, DBN1, DBNL, DCTN1, DCTN2, DDB1, DDX1, DDX17, DDX39B, DDX3X, DDX42, DDX5, DEK, DFFA, DHX15, DHX9, DIDO1, DLG1, DNAJA1, DNAJC9, DNMBP, DNMT1, DNTTIP2, DPYSL2, DPYSL3, DST, DYNC1H1, ECE1, EEF1B2, EEF1D, EEF1G, EEF2, EFTUD2, EIF2S1, EIF3B, EIF3C, EIF3L, EIF4A1, EIF4A3, EIF4B, EIF4G1, EIF5, EMD, EPB41L2, EPHA2, ERC1, ESYT1, EWSR1, EZR, FAM114A1, FAM50A, FASN, FIP1L1, FKBP4, FLNA, FLNB, FLNC, FNBP4, FOSL2, FOXK1, FSCN1, FUBP1, FUBP3, FUS, FXR1, G3BP1, G6PD, GABPA, GATAD2B, GBF1, GCC2, GCN1, GEMIN5, GFPT1, GIGYF2, GLRX3, GOLGA2, GOLGA3, GOLGA4, GOLGB1, GPD2, GSPT1, GSR, GSTO1, GSTP1, GTF2F1, GTF2I, H2BC15, H4C1, HAT1, HCFC1, HDAC2, HDGF, HDLBP, HEXIM1, HGS, HMGB1, HMOX2, HNRNPA0, HNRNPA1, HNRNPA2B1, HNRNPA3, HNRNPAB, HNRNPC, HNRNPD, HNRNPDL, HNRNPF, HNRNPH1, HNRNPH3, HNRNPK, HNRNPL, HNRNPM, HNRNPR, HNRNPU, HNRNPUL1, HSF1, HSP90AA1, HSP90AB1, HSPA1B, HSPA4, HSPA6, HSPA8, HSPB1, HSPH1, HUWE1, IGBP1, IK, IKBIP, ILF2, ILF3, ILKAP, IMPDH2, IPO4, IPO5, IPO7, IQGAP1, IRF2BP1, IRF2BP2, IRF2BPL, ISY1, ITGA2, ITGA3, ITGB1, IWS1, JMJD1C, JPT2, JUN, KDM1A, KHDRBS1, KHDRBS3, KHSRP, KIF4A, KIF5B, KLC1, KLC2, KPNA2, KPNB1, KRT18, KTN1, LAMP1, LARP1, LARP4, LAS1L, LASP1, LDHA, LEO1, LGALS3, LIMA1, LMNA, LMNB1, LMNB2, LRRFIP1, LUC7L3, LUZP1, MACF1, MAGEB2, MAGEC1, MAGED2, MAP1A, MAP1B, MAP4, MATR3, MCM2, MCM3, MCM4, MCM5, MCM6, MDC1, MED12, MED13, MFAP1, MKI67, MPRIP, MSH2, MSH6, MTHFD1, MTREX, MYH9, NAMPT, NAP1L1, NASP, NCAPG, NCAPH, NCBP1, NCOR1, NCOR2, NDC80, NDRG1, NELFA, NELFCD, NELFE, NONO, NPEPPS, NPM1, NRDC, NRF1, NSFL1C, NSUN2, NUCLEOLIN, NUDC, NUDCD1, NUMA1, NUP153, NUP155, NUP214, NUP50, NUP98, OGFR, OGT, OLA1, PABPC1, PABPC4, PABPN1, PACSIN2, PAICS, PAIP1, PALLD, PALM2AKAP2, PARP1, PAXBP1, PBK, PCBP1, PCBP2, PCM1, PDCD6IP, PDE4DIP, PDLIM4, PDS5A, PEF1, PELP1, PFAS, PHAX, PHGDH, PLCG1, PLEC, PLIN3, PLRG1, PLS3, PML, POLR2A, PPFIBP1, PPIA, PPIL4, PPM1G, PPP1R12A, PPP1R18, PPP2R1A, PPP6R3, PRCC, PRDX1, PRDX6, PRKDC, PRMT1, PRPF40A, PRPF8, PRRC2A, PRRC2C, PSMC2, PSMD1, PSMD11, PSMD2, PSME1, PSME2, PSME3, PSPC1, PTBP1, PTGS2, PTPN1, PTPN11, PTPN12, PTPN23, QKI, QRICH1, QSER1, RAD23B, RAI14, RAN, RANBP1, RANBP2, RANGAP1, RARS1, RBFOX2, RBM10, RBM12, RBM14, RBM19, RBM25, RBM26, RBM27, RBM5, RBMX, RFX1, RIF1, RNF20, RNF40, RNH1, RNMT, ROCK2, RPA1, RPAP3, RPN1, RPRD2, RPSA, RRBP1, RRP9, RSF1, RTN4, RUVBL1, SAFB, SAFB2, SAP30BP, SART1, SCAF11, SCAMP3, SCRIB, SEC16A, SEC24C, SEC31A, SF1, SF3A1, SF3A3, SF3B1, SF3B2, SF3B3, SFN, SFPQ, SH3GL1, SIN3A, SIRT1, SLC3A2, SLC4A1AP, SMARCA4, SMARCC1, SMARCC2, SMARCE1, SMC1A, SMC2, SMC4, SMNDC1, SND1, SNRNP200, SNRNP70, SNW1, SNX1, SON, SOX9, SP100, SPAG9, SPECC1L, SPTAN1, SPTBN1, SPTY2D1, SRGAP2, SRRM2, SRRT, SRSF1, SRSF10, SRSF2, SRSF3, SRSF6, SRSF7, SRSF9, SSB, SSRP1, ST13, STAM, STAM2, STAT1, STAU1, STIP1, STRAP, SUGP1, SUGP2, SUGT1, SUMO1, SUPT16H, SUPT5H, SUPT6H, SWAP70, SYMPK, SYNCRIP, SYNE2, SYNPO, TACC1, TAF6, TAGLN2, TARDBP, TARS1, TCEA1, TCERG1, TCF20, TCOF1, TCP1, TFG, TFRC, TGM2, THRAP3, TJP1, TJP2, TKT, TLN1, TMOD3, TMPO, TNPO1, TOP1, TOP2A, TOP2B, TOR1AIP1, TP53BP1, TPM3, TPM4, TPR, TPT1, TRA2B, TRIM28, TRIM33, TSG101, TSLIG3A, TSLIG3B, TSN, TSPYL5, TTC1, TUBA3C, TUBB, TXLNA, TXNRD1, U2SURP, UBA1, UBA6, UBAP2, UBAP2L, UBB, UBE2O, UBE3A, UBQLN2, UBR4, UBR5, UBTF, UBXN1, UFC1, UPF1, USP10, USP11, USP14, USP28, USP47, USP5, USP7, USP9X, UTP14A, UTRN, VAPA, VCL, VCP, VDAC2, VIM, VTA1, WASF2, WBP11, WNK1, WTAP, XPO1, XPO5, XRCC5, XRCC6, XRN2, YBX1, YLPM1, YWHAE, YWHAQ, YWHAZ, ZC3H13, ZC3H14, ZC3H4, ZFR, ZNF148, ZNF185, ZNF207, ZNF318, ZNF609, ZYX
